Paper: PMC12789010 (part 1 of 3)
Gene lists read by software from the paper's tables and supplementary files (Rummagene). Names were converted to human gene symbols, whatever the organism studied; row order is not kept.

Column: 41375_2025_2815_MOESM3_ESM.xlsx-ChIPseq_NK_IL2_D6-Unnamed_14
Genes (1333): ABCG1, ABHD12B, ABHD17C, ABI1, ABTB3, ACBD5, ACOT11, ACOT7, ACOXL, ACSL5, ACSM1, ACTR6, ADAMDEC1, ADAMTS6, ADAMTS8, ADAP1, ADCY9, ADGRF3, ADO, ADORA2B, ADSL, AFF2, AFF3, AGK, AGPAT3, AGPAT4, AGTPBP1, AHR, AIM2, AK5, AKAP12, AKAP14, ALDH1A2, ALDH9A1, ALKBH3, ALOX5AP, ALPK1, ALPP, ALS2, AMIGO2, AMN1, AMZ1, AMZ2, ANKRD17, ANKRD42, ANKRD46, ANXA6, AP1S3, APBB1IP, APOA1, APOBEC3G, APOL3, ARAP1, ARAP2, ARB2A, ARHGAP12, ARHGAP18, ARHGAP25, ARHGAP31, ARHGEF1, ARHGEF3, ARHGEF7, ARID5A, ARID5B, ARK2N, ARL14EP, ARMC1, ARPC2, ARPC5L, ARSB, ARSG, ASB2, ASB8, ASCC1, ASH2L, ATAD2, ATAD2B, ATF7IP, ATM, ATP6V0D1, ATP6V1G3, ATP8B4, ATXN7L1, AUTS2, AVL9, AZIN2, B3GALNT2, B4GALNT4, B4GALT3, BACH2, BAG6, BATF3, BBIP1, BCAR1, BCAR3, BCAT1, BCL11B, BCL2, BCL2A1, BCL2L14, BCL3, BIRC3, BMPR1B, BNC2, BORCS5, BRD3, BRF2, BRMS1L, BRPF3, BTD, BTN3A3, BZW1, C10orf105, C10orf71, C14orf93, C18orf54, C1QTNF6, C1orf105, C1orf162, C1orf174, C1orf185, C1orf21, C2CD2, C3orf18, C5orf34, C6orf62, C9orf72, CABLES1, CALCOCO2, CALM3, CAMK2G, CAMSAP1, CAPG, CAPN5, CASP8, CASP8AP2, CASZ1, CBFB, CBLB, CBR1, CBX7, CCDC12, CCDC51, CCDC8, CCDC97, CCM2, CCN2, CCND1, CCNE2, CCNL1, CCR1, CCR7, CCR9, CCT5, CD160, CD164, CD200R1L, CD226, CD247, CD28, CD2AP, CD300A, CD37, CD47, CD55, CD69, CD74, CD82, CDC42SE2, CDC7, CDCA4, CDCP1, CDH1, CDIPT, CDK12, CDK17, CDK18, CDK5R1, CDKL1, CDKL4, CELF2, CEMIP2, CENPU, CEP170, CEP192, CEP44, CEP57L1, CEP63, CEP70, CEP78, CFAP97, CHN2, CHPT1, CHRM1, CHRM3, CHRNB3, CHST12, CIB1, CIITA, CIRSR, CIZ1, CKLF-CMTM1, CLCN3, CLEC16A, CLIC6, CLINT1, CLIP4, CLN5, CLOCK, CLTC, CMC1, CMIP, CMTM3, CMTM6, CNIH1, CNR2, COA5, COL16A1, COPE, COQ2, COTL1, COX11, COX4I2, CPA6, CPNE5, CPNE8, CPT1C, CPVL, CRB2, CREB3, CREB5, CREBBP, CREM, CRIM1, CRLF3, CRTAM, CRYBG1, CSF1, CSF1R, CSF2, CSK, CST7, CTAGE1, CTBP1, CTCFL, CTDSP1, CTDSPL2, CTLA4, CTNNA3, CTR9, CTSC, CTTN, CUBN, CWC27, CWF19L1, CXCR3, CXCR4, CXCR5, CXXC5, CYB5B, CYBRD1, CYFIP2, CYP11B1, CYRIB, CYSLTR2, DBN1, DBNDD1, DBX1, DCAF11, DCUN1D1, DDA1, DDHD1, DDIT4, DDR1, DDX18, DENND11, DENND2A, DENND2D, DENND3, DENND4A, DENND4B, DENND5A, DERL1, DERL3, DGKD, DGKZ, DGUOK, DHRS7, DHRS9, DHX15, DIAPH3, DIP2A, DLD, DLEU7, DMAC1, DMRT1, DMRTA2, DMRTB1, DNAH10, DNAJB12, DNAJC27, DNAJC5B, DNASE2B, DOCK5, DPF1, DPH5, DPYSL2, DRAM1, DRC3, DRD3, DTHD1, DTNA, DUSP1, DUSP10, DUSP22, DUSP4, DYNC1I2, DYNLT2B, DYRK1A, DYSF, E2F5, EAF2, ECD, EEA1, EEF1A1, EEIG2, EFCAB14, EGFLAM, EGR3, EHD1, EHF, EID2, EIF1B, ELK3, ELK4, ELMO1, EPB41, EPB41L5, EPG5, EPHA4, EPHB3, EPHX1, ERAP1, ERCC5, ERCC6, ERCC6L2, ERGIC1, ESD, ESYT2, ETFA, ETS1, EVL, EXT1, F5, F8, FAM107B, FAM117B, FAM133B, FAM161A, FAM167A, FAM177A1, FAM20B, FAM3C, FAM78A, FAM81A, FAM9C, FANCF, FASLG, FBXL14, FBXO34, FBXW7, FCER2, FCGR3B, FERMT2, FGD2, FGFBP2, FHAD1, FHIT, FKBP2, FKBP5, FLOT1, FLT1, FMO5, FNBP1, FNDC3B, FNTA, FOS, FOXC1, FOXN3, FOXP1, FRMD4A, FSD1L, FUS, FXR2, FYB1, FYN, FZD9, GADD45B, GAGE10, GALC, GALNTL5, GALT, GBP2, GCNT1, GCNT2, GCNT4, GDF6, GDI2, GFOD1, GFRA4, GGNBP2, GGT5, GIMAP8, GINM1, GIPC2, GJA10, GLB1, GLCCI1, GLI3, GLIPR2, GLTP, GLUL, GNA11, GNA12, GNA13, GNAQ, GNG2, GNG4, GPC5, GPR171, GPR173, GPR174, GPR19, GPR26, GPR34, GPR82, GPRIN3, GRAP2, GRB7, GRHL2, GRHPR, GRIP1, GRK6, GRM4, GSE1, GSR, GTF3C4, GXYLT1, GYPC, GZF1, GZMB, GZMK, GZMM, H2AZ2, H2BC18, H3C10, H3C4, H4C16, HAND1, HAUS8, HDC, HDGFL2, HECTD1, HEG1, HGSNAT, HHEX, HIF1A, HIF3A, HILPDA, HIP1, HIVEP2, HIVEP3, HLA-A, HMGA1, HNRNPA1L2, HNRNPK, HNRNPL, HOOK1, HOPX, HOXB1, HPCAL1, HPS3, HSD17B11, HSH2D, HSPA6, HSPA8, HSPA9, HTATIP2, HVCN1, ICAM2, IER2, IFIT2, IFIT3, IFITM3, IFNAR2, IFNGR1, IFNGR2, IFNL3, IGF1R, IGFBP7, IGFL1, IGSF6, IGSF9B, IKBKB, IKBKE, IKZF1, IL12RB2, IL16, IL17A, IL17F, IL18R1, IL18RAP, IL1R1, IL20RA, IL21R, IL23R, IL26, IL27RA, IL2RA, IL2RB, IL31RA, IL33R, IL36R, ILK, IMMP2L, IMPA2, INAVA, INO80, INPP5D, INPPL1, IPMK, IQGAP2, IRAG2, IRF2BP2, IRF4, IRF8, IRS1, ISG15, ISG20, ISM1, ITGA1, ITGA4, ITGAD, ITGAE, ITGAX, ITGB6, ITGB7, ITIH6, ITPKA, ITPKB, ITPR2, IVNS1ABP, JADE2, JAGN1, JAK1, JARID2, JAZF1, JCAD, JUN, KALRN, KAT2B, KBTBD8, KCMF1, KCNH8, KCNIP2, KCTD16, KDM2A, KDM4C, KDR, KDSR, KIAA0513, KIAA0586, KIAA1671, KIF13B, KIF21A, KIF2A, KIF5C, KLF13, KLF2, KLF9, KLHDC9, KLHL29, KLHL3, KLHL6, KLRD1, KLRG1, KLRK1, KPNA1, KPNA5, KRABD4, KRI1, KRT1, KRT74, L3MBTL4, LAMA2, LAMB4, LAMP1, LAMTOR3, LAP3, LBH, LCK, LCP2, LDB2, LDLRAD4, LEFTY1, LIF, LIMA1, LIMD2, LIN37, LIN54, LINGO2, LIPA, LIPM, LMO2, LMO7, LPIN2, LPP, LRCH3, LRP6, LRRC1, LSM14A, LSM14B, LTA, LTBP2, LUZP1, LUZP2, LY9, LYAR, LYL1, LYST, LZTS1, MACF1, MADD, MAF, MAGIX, MAGOHB, MALSU1, MAN1A1, MAN1B1, MAN1C1, MAP1B, MAP1LC3B2, MAP3K20, MAP3K8, MAPK1, MAPKAPK3, MARK2, MATK, MBNL1, MBNL3, MBOAT1, MBOAT4, MBP, MCF2L2, MCOLN2, MCTP2, MCUB, ME2, MEAF6, MED13L, METTL23, METTL24, METTL9, MEX3C, MFAP5, MGAT5, MGRN1, MGST2, MIA3, MIB1, MICAL1, MICAL2, MICALL1, MIDEAS, MIDN, MIEN1, MIER1, MKI67, MKKS, MKRN1, MLLT10, MNS1, MOG, MPC1, MPP7, MROH1, MRPL14, MRPS11, MRPS23, MRPS24, MT2A, MTAP, MTDH, MTHFS, MTM1, MTMR2, MTSS1, MXI1, MYADM, MYB, MYD88, MYEOV, MYO1E, N4BP2L2, N4BP3, NABP1, NAIF1, NAP1L1, NAPA, NBAS, NCALD, NCAPG2, NCKAP1, NCOA2, NCOA7, NCR2, NDUFV2, NEB, NEBL, NEK6, NEK7, NELFA, NELL2, NFATC2, NFIC, NFIX, NFKBIA, NIBAN1, NIBAN3, NID2, NIPAL1, NKX3-1, NLRC5, NLRP3, NMBR, NMI, NMUR1, NOG, NPM2, NR2C1, NR2F2, NR3C1, NR3C2, NR4A2, NR4A3, NR5A2, NRN1, NSFL1C, NSMAF, NSMCE2, NSUN3, NT5C2, NT5M, NTPCR, NUB1, NUCB2, NUCKS1, NUDT9, NUP210L, NVL, NXPE3, NYAP2, OAT, OAZ1, OAZ2, OCIAD2, OGDH, OLFML2B, OPHN1, OPTN, OR1E2, OR52W1, OR5B21, ORC4, OSBP, OSBPL3, OSM, OSR1, OTOGL, OTUB1, OXNAD1, OXSR1, P2RY8, PABPC1, PACS1, PAG1, PARN, PARP8, PARVG, PATL2, PBX1, PBX3, PCGF5, PCNA, PCNT, PCSK7, PDCD1, PDE4A, PDE4D, PDE7B, PDE8A, PDGFB, PDHA1, PDIK1L, PDK3, PDLIM5, PDLIM7, PDXK, PECAM1, PELI2, PEX26, PFN1, PGBD4, PGM2, PHF6, PHLDA1, PHYKPL, PIGV, PIK3C2A, PIK3CD, PIK3R1, PIK3R6, PIKFYVE, PIM1, PIP4K2A, PIP5K1C, PKDCC, PKIG, PKM, PLA2G6, PLAAT4, PLAC8, PLAGL1, PLAT, PLCG2, PLCL2, PLCXD2, PLD3, PLEC, PLEKHA1, PLEKHA8, PLIN2, PLXDC2, PLXNA1, PLXNA2, PLXNA4, PLXNC1, PLXND1, PMAIP1, PNRC1, POLQ, POLR2B, POLR3B, POMP, POR, PPCS, PPP1R13L, PPP1R16B, PPP1R2C, PPP2R5A, PPP2R5C, PPP4R3A, PRAG1, PRCC, PRCP, PRDM1, PRDM15, PREP, PREX1, PRKAB1, PRKAR2A, PRKCB, PRKCE, PRKCH, PRKX, PRMT2IP, PRPSAP2, PRR12, PRR5, PRR5L, PRSS2, PRTFDC1, PRUNE2, PSD4, PSIP1, PSMB1, PSMB2, PSMG4, PSTPIP1, PTEN, PTER, PTGER1, PTGER4, PTGR3, PTK2, PTMA, PTPN1, PTPN14, PTPN6, PTPRC, PTPRCAP, PUM2, PURB, PVRIG, PXDN, PXMP4, PXYLP1, QPCT, QTMAN, RAB19, RAB37, RAB3GAP1, RAB8B, RAD23B, RAD51B, RAG1, RALY, RANBP6, RAP1B, RAP1GAP2, RAPGEF1, RARB, RASA3, RASGRP1, RASL11B, RASSF5, RBCK1, RBL1, RBL2, RBM25, RBM26, RBM33, RBM34, RBM7, RBPJ, RBPJL, RBSN, RCOR1, RCSD1, RDM1, REL, REV3L, RFFL, RFX2, RGS12, RGS3, RGS9, RHOH, RIC1, RIGI, RIMKLB, RIN3, RIOK2, RIPOR2, RLF, RLIM, RMC1, RMDN3, RMI2, RNF122, RNF125, RNF126, RNF130, RNF138, RNF144A, RNF157, RNF168, RNF19B, RORA, RORB, RPA1, RPAP3, RPL24, RPL37, RPL39L, RPN1, RPS11, RPS6KA5, RPS6KC1, RRAS2, RRM1, RSF1, RSL24D1, RSPH14, RSPH9, RUMY1, RUMY2, RUNX1, RUNX3, S100A10, S1PR2, SACK1A, SACK1D, SACM1L, SACS, SAMD3, SAMD4A, SAMSN1, SAR1A, SARAF, SASH1, SASH3, SATB1, SCAMP4, SCARB1, SCLY, SCML1, SDR39U1, SEH1L, SELL, SELPLG, SEM1, SEMA3A, SENP3, SEPTIN6, SEPTIN9, SERF2, SERPINB6, SERTAD2, SESN1, SETBP1, SEZ6, SFMBT1, SFT2D3, SFXN1, SGK1, SGSM3, SH2B3, SH2D1A, SH3GLB1, SHQ1, SIPA1L1, SKA2, SLC12A7, SLC15A4, SLC22A13, SLC25A47, SLC2A1, SLC33A1, SLC35B3, SLC35D4, SLC37A1, SLC38A1, SLC39A10, SLC4A8, SLC5A9, SLC71A1, SLC75A1, SLC9A8, SLCO3A1, SLITRK5, SLX4, SMAD3, SMARCA2, SMARCAL1, SMDT1, SMG6, SMIM14, SMIM20, SMURF2, SMYD2, SMYD3, SND1, SNN, SNPH, SNRPA1, SNX3, SOCS1, SORCS2, SORL1, SOS1, SOST, SOX6, SP100, SP110, SP140L, SPART, SPATA13, SPATA21, SPATA31H1, SPC25, SPEN, SPG11, SPIDR, SPINK2, SPN, SPOCD1, SPON2, SPP2, SPPL2C, SPPL3, SPRY2, SPTBN1, SPTSSB, SRCIN1, SREBF1, SRGN, SSBP2, SSBP3, SSH2, SSR4, SSTR1, ST14, ST3GAL1, ST3GAL2, ST3GAL5, ST6GAL1, ST8SIA4, ST8SIA6, STAG1, STAT1, STAT2, STAT4, STAT5A, STAT6, STIM2, STK17A, STK17B, STK24, STK26, STK38, STK39, STOM, STPG4, STRN, STX16, SUCO, SUGP2, SUN1, SUSD2, SVIL, SYDE2, SYNE1, SYPL1, SYTL2, SZRD1, TAPBP, TAPBPL, TAS2R50, TASOR2, TATDN2, TBC1D1, TBC1D10B, TBC1D31, TBC1D3G, TBKBP1, TBPL1, TBX21, TBXAS1, TC2N, TCEA3, TCEANC, TCF12, TCF7, TCF7L2, TCIRG1, TENT4B, TESPA1, TET2, TEX13D, TEX47, TFDP1, TGFBR1, TGFBR3, THBS1, TIAM1, TIFA, TIGIT, TIMD4, TIPARP, TIPRL, TLE3, TLE4, TLR2, TLR4, TLR5, TMCC2, TMEFF2, TMEM106B, TMEM131L, TMEM135, TMEM163, TMEM165, TMEM168, TMEM179B, TMEM182, TMEM184C, TMEM230, TMEM243, TMEM38A, TMEM64, TMPRSS13, TMSB4X, TNFAIP8, TNFRSF10A, TNFRSF10B, TNFRSF10C, TNFRSF10D, TNFRSF1B, TNFSF14, TNIK, TNRC6B, TOM1, TOX2, TPST2, TRABD2A, TRAF1, TRAF2, TRAF5, TRAK1, TRAK2, TRANK1, TRAP1, TRAPPC10, TRAT1, TRDMT1, TREM1, TRERF1, TRIB1, TRIB2, TRIM11, TRIM14, TRIM24, TRIM33, TRIM34, TRIM44, TRIM5, TRIM62, TRIM69, TRIP12, TRNT1, TRPM2, TSC22D1, TSC22D2, TSHZ1, TSPAN16, TSPAN17, TTC28, TTC29, TTC39C, TTC8, TUBA1A, TULP1, TVP23B, TXLNB, U2AF2, UBA7, UBASH3B, UBE2D3, UBE2Q2, UBE2V2, UBE3B, UBR2, UBR4, UBR7, UBXN2B, UGP2, UHRF1, UMODL1, UPF2, UPK3A, UQCRC2, URB2, URGCP-MRPS24, USE1, USP1, USP25, USP3, UST, VDAC2, VIPR2, VNN2, VWA8, VXN, WDR81, WEE1, WNT10A, WNT4, WWOX, XCL2, XCR1, XIRP1, XPNPEP1, XRN1, XYLT1, YES1, YPEL1, YWHAQ, ZBP1, ZBTB14, ZBTB16, ZBTB18, ZBTB20, ZBTB38, ZBTB44, ZC3HAV1, ZCCHC24, ZCCHC7, ZFHX3, ZFP36L1, ZFP36L2, ZFP64, ZHX1, ZKSCAN4, ZMAT4, ZMYM1, ZMYND11, ZMYND15, ZNF250, ZNF276, ZNF343, ZNF365, ZNF382, ZNF485, ZNF527, ZNF547, ZNF608, ZNF639, ZNF644, ZNF683, ZNF704, ZNF706, ZNF718, ZNF750, ZNF80, ZNF83, ZNF831, ZNF850, ZNF852, ZPBP, ZSCAN2, ZSCAN31, ZSWIM1

Column: 41375_2025_2815_MOESM3_ESM.xlsx-ChIPseq_NK_IL2_D6-Unnamed_15
Genes (1333): ABCG1, ABHD12B, ABHD17C, ABI1, ABTB3, ACBD5, ACOT11, ACOT7, ACOXL, ACSL5, ACSM1, ACTR6, ADAMDEC1, ADAMTS6, ADAMTS8, ADAP1, ADCY9, ADGRF3, ADO, ADORA2B, ADSL, AFF2, AFF3, AGK, AGPAT3, AGPAT4, AGTPBP1, AHR, AIM2, AK5, AKAP12, AKAP14, ALDH1A2, ALDH9A1, ALKBH3, ALOX5AP, ALPK1, ALPP, ALS2, AMIGO2, AMN1, AMZ1, AMZ2, ANKRD17, ANKRD42, ANKRD46, ANXA6, AP1S3, APBB1IP, APOA1, APOBEC3G, APOL3, ARAP1, ARAP2, ARB2A, ARHGAP12, ARHGAP18, ARHGAP25, ARHGAP31, ARHGEF3, ARHGEF7, ARID5A, ARID5B, ARK2N, ARL14EP, ARMC1, ARPC2, ARPC5L, ARSB, ARSG, ASB2, ASB8, ASCC1, ASH2L, ATAD2, ATAD2B, ATF7IP, ATM, ATP6V0D1, ATP6V1G3, ATP8B4, ATXN7L1, AUTS2, AVL9, AZIN2, B3GALNT2, B4GALNT4, B4GALT3, BACH2, BAG6, BATF3, BBIP1, BCAR1, BCAR3, BCAT1, BCL11B, BCL2, BCL2A1, BCL2L14, BCL3, BIRC3, BIVM-ERCC5, BMPR1B, BNC2, BORCS5, BRD3, BRF2, BRMS1L, BRPF3, BTD, BTN3A3, BZW1, C10orf105, C10orf71, C14orf93, C18orf54, C1QTNF6, C1orf105, C1orf162, C1orf174, C1orf185, C1orf21, C2CD2, C3orf18, C5orf34, C6orf62, C9orf72, CABLES1, CALCOCO2, CALM3, CAMK2G, CAMSAP1, CAPG, CAPN5, CASP8, CASP8AP2, CASZ1, CBFB, CBLB, CBR1, CBX7, CCDC12, CCDC51, CCDC8, CCDC97, CCM2, CCN2, CCND1, CCNE2, CCNL1, CCR1, CCR7, CCR9, CCT5, CD160, CD164, CD200R1L, CD226, CD247, CD28, CD2AP, CD300A, CD37, CD47, CD55, CD69, CD74, CD82, CDC42SE2, CDC7, CDCA4, CDCP1, CDH1, CDIPT, CDK12, CDK17, CDK18, CDK5R1, CDKL1, CDKL4, CELF2, CEMIP2, CENPU, CEP170, CEP192, CEP44, CEP57L1, CEP63, CEP70, CEP78, CFAP97, CHN2, CHPT1, CHRM1, CHRM3, CHRNB3, CHST12, CIB1, CIITA, CIZ1, CKLF-CMTM1, CLCN3, CLEC16A, CLIC6, CLINT1, CLIP4, CLN5, CLOCK, CLTC, CMC1, CMIP, CMTM3, CMTM6, CNIH1, CNR2, COA5, COL16A1, COPE, COQ2, COTL1, COX11, COX4I2, CPA6, CPNE5, CPNE8, CPT1C, CPVL, CRB2, CREB3, CREB5, CREBBP, CREM, CRIM1, CRLF3, CRTAM, CRYBG1, CSF1, CSF1R, CSF2, CSK, CST7, CTAGE1, CTBP1, CTCFL, CTDSP1, CTDSPL2, CTLA4, CTNNA3, CTR9, CTSC, CTTN, CUBN, CWC27, CWF19L1, CXCR3, CXCR4, CXCR5, CXXC5, CYB5B, CYBRD1, CYFIP2, CYP11B1, CYRIB, CYSLTR2, DBN1, DBNDD1, DBX1, DCAF11, DCUN1D1, DDA1, DDHD1, DDIT4, DDR1, DDX18, DENND11, DENND2A, DENND2D, DENND3, DENND4A, DENND4B, DENND5A, DERL1, DERL3, DGKD, DGKZ, DGUOK, DHRS7, DHRS9, DHX15, DIAPH3, DIP2A, DLD, DMAC1, DMRT1, DMRTA2, DMRTB1, DNAH10, DNAJB12, DNAJC27, DNAJC5B, DNASE2B, DOCK5, DPF1, DPH5, DPYSL2, DRAM1, DRC3, DRD3, DTHD1, DTNA, DUSP1, DUSP10, DUSP22, DUSP4, DYNC1I2, DYNLT2B, DYRK1A, DYSF, E2F5, EAF2, ECD, EEA1, EEF1A1, EEIG2, EFCAB14, EGFLAM, EGR3, EHD1, EHF, EID2, EIF1B, ELK3, ELK4, ELMO1, EPB41, EPB41L5, EPG5, EPHA4, EPHB3, EPHX1, ERAP1, ERCC6, ERCC6L2, ERGIC1, ESD, ESYT2, ETFA, ETS1, EVL, EXT1, F5, F8, FAM107B, FAM117B, FAM133B, FAM161A, FAM167A, FAM177A1, FAM20B, FAM3C, FAM78A, FAM81A, FAM9C, FANCF, FASLG, FBXL14, FBXO34, FBXW7, FCER2, FCGR3B, FERMT2, FGD2, FGFBP2, FHAD1, FHIT, FKBP2, FKBP5, FLOT1, FLT1, FMO5, FNBP1, FNDC3B, FNTA, FOS, FOXC1, FOXN3, FOXP1, FRMD4A, FSD1L, FUS, FXR2, FYB1, FYN, FZD9, GADD45B, GAGE10, GALC, GALNTL5, GALT, GBP2, GCNT1, GCNT2, GCNT4, GDF6, GDI2, GFOD1, GFRA4, GGNBP2, GGT5, GIMAP8, GINM1, GIPC2, GJA10, GLB1, GLCCI1, GLI3, GLIPR2, GLTP, GLUL, GNA11, GNA12, GNA13, GNAQ, GNG2, GNG4, GPC5, GPR171, GPR173, GPR174, GPR19, GPR26, GPR34, GPR82, GPRIN3, GRAP2, GRB7, GRHL2, GRHPR, GRIP1, GRK6, GRM4, GSE1, GSR, GTF3C4, GXYLT1, GYPC, GZF1, GZMB, GZMK, GZMM, H2AZ2, H2BC18, H3C10, H3C4, H4C16, HAND1, HAUS8, HDC, HDGFL2, HECTD1, HEG1, HGSNAT, HHEX, HIF1A, HIF3A, HILPDA, HIP1, HIVEP2, HIVEP3, HLA-A, HMGA1, HNRNPA1L2, HNRNPK, HNRNPL, HOOK1, HOPX, HOXB1, HPCAL1, HPS3, HSD17B11, HSH2D, HSPA6, HSPA8, HSPA9, HTATIP2, HVCN1, ICAM2, IER2, IFIT2, IFIT3, IFITM3, IFNAR2, IFNGR1, IFNGR2, IFNL3, IGF1R, IGFBP7, IGFL1, IGSF6, IGSF9B, IKBKB, IKBKE, IKZF1, IL12RB2, IL16, IL17A, IL17F, IL18R1, IL18RAP, IL1R1, IL20RA, IL21R, IL23R, IL26, IL27RA, IL2RA, IL2RB, IL31RA, IL33R, IL36R, ILK, IMMP2L, IMPA2, INAVA, INO80, INPP5D, INPPL1, IPMK, IQGAP2, IRAG2, IRF2BP2, IRF4, IRF8, IRS1, ISG15, ISG20, ISM1, ITGA1, ITGA4, ITGAD, ITGAE, ITGAX, ITGB6, ITGB7, ITIH6, ITPKA, ITPKB, ITPR2, IVNS1ABP, JADE2, JAGN1, JAK1, JARID2, JAZF1, JCAD, JUN, KALRN, KAT2B, KBTBD8, KCMF1, KCNH8, KCNIP2, KCTD16, KDM2A, KDM4C, KDR, KDSR, KIAA0513, KIAA0586, KIAA1671, KIF13B, KIF21A, KIF2A, KIF5C, KLF13, KLF2, KLF9, KLHDC9, KLHL29, KLHL3, KLHL6, KLRD1, KLRG1, KLRK1, KPNA1, KPNA5, KRABD4, KRI1, KRT1, KRT74, L3MBTL4, LAMA2, LAMB4, LAMP1, LAMTOR3, LAP3, LBH, LCK, LCP2, LDB2, LDLRAD4, LEFTY1, LIF, LIMA1, LIMD2, LIN37, LIN54, LINGO2, LIPA, LIPM, LMO2, LMO7, LPIN2, LPP, LRCH3, LRP6, LRRC1, LSM14A, LSM14B, LTA, LTBP2, LUZP1, LUZP2, LY9, LYAR, LYL1, LYST, LZTS1, MACF1, MADD, MAF, MAGIX, MAGOHB, MALSU1, MAN1A1, MAN1B1, MAN1C1, MAP1B, MAP1LC3B2, MAP3K20, MAP3K8, MAPK1, MAPKAPK3, MARK2, MATK, MBNL1, MBNL3, MBOAT1, MBOAT4, MBP, MCF2L2, MCOLN2, MCTP2, MCUB, ME2, MEAF6, MED13L, METTL23, METTL24, METTL9, MEX3C, MFAP5, MGAT5, MGRN1, MGST2, MIA3, MIB1, MICAL1, MICAL2, MICALL1, MIDEAS, MIDN, MIEN1, MIER1, MKI67, MKKS, MKRN1, MLLT10, MNS1, MOG, MPC1, MPP7, MROH1, MRPL14, MRPS11, MRPS23, MRPS24, MT2A, MTAP, MTDH, MTHFS, MTM1, MTMR2, MTSS1, MXI1, MYADM, MYB, MYD88, MYEOV, MYO1E, N4BP2L2, N4BP3, NABP1, NAIF1, NAP1L1, NAPA, NBAS, NCALD, NCAPG2, NCKAP1, NCOA2, NCOA7, NCR2, NDUFV2, NEB, NEBL, NEK6, NEK7, NELFA, NELL2, NFATC2, NFIC, NFIX, NFKBIA, NIBAN1, NIBAN3, NID2, NIPAL1, NKX3-1, NLRC5, NLRP3, NMBR, NMI, NMUR1, NOG, NPM2, NR2C1, NR2F2, NR3C1, NR3C2, NR4A2, NR4A3, NR5A2, NRN1, NSFL1C, NSMAF, NSMCE2, NSUN3, NT5C2, NT5M, NTPCR, NUB1, NUCB2, NUCKS1, NUDT9, NUP210L, NVL, NXPE3, NYAP2, OAT, OAZ1, OAZ2, OCIAD2, OGDH, OLFML2B, OPHN1, OPTN, OR1E2, OR52W1, OR5B21, ORC4, OSBP, OSBPL3, OSM, OSR1, OTOGL, OTUB1, OXNAD1, OXSR1, P2RY8, PABPC1, PACS1, PAG1, PARN, PARP8, PARVG, PATL2, PBX1, PBX3, PCGF5, PCNA, PCNT, PCSK7, PDCD1, PDE4A, PDE4D, PDE7B, PDE8A, PDGFB, PDHA1, PDIK1L, PDK3, PDLIM5, PDLIM7, PDXK, PECAM1, PELI2, PEX26, PFN1, PGBD4, PGM2, PHF6, PHLDA1, PHYKPL, PIGV, PIK3C2A, PIK3CD, PIK3R1, PIK3R6, PIKFYVE, PIM1, PIP4K2A, PIP5K1C, PKDCC, PKIG, PKM, PLA2G6, PLAAT4, PLAC8, PLAGL1, PLAT, PLCG2, PLCL2, PLCXD2, PLD3, PLEC, PLEKHA1, PLEKHA8, PLIN2, PLXDC2, PLXNA1, PLXNA2, PLXNA4, PLXNC1, PLXND1, PMAIP1, PNRC1, POLQ, POLR2B, POLR3B, POMP, POR, PPCS, PPP1R13L, PPP1R16B, PPP1R2C, PPP2R5A, PPP2R5C, PPP4R3A, PRAG1, PRCC, PRCP, PRDM1, PRDM15, PREP, PREX1, PRKAB1, PRKAR2A, PRKCB, PRKCE, PRKCH, PRKX, PRMT2IP, PRPSAP2, PRR12, PRR5, PRR5L, PRRC2B, PRSS2, PRTFDC1, PRUNE2, PSD4, PSIP1, PSMB1, PSMB2, PSMG4, PSTPIP1, PTEN, PTER, PTGER1, PTGER4, PTGR3, PTK2, PTMA, PTPN1, PTPN14, PTPN6, PTPRC, PTPRCAP, PUM2, PURB, PVRIG, PXDN, PXMP4, PXYLP1, QPCT, QTMAN, RAB19, RAB37, RAB3GAP1, RAB8B, RAD23B, RAD51B, RAG1, RALY, RANBP6, RAP1B, RAP1GAP2, RAPGEF1, RARB, RASA3, RASGRP1, RASL11B, RASSF5, RBCK1, RBL1, RBL2, RBM25, RBM26, RBM33, RBM34, RBM7, RBPJ, RBPJL, RBSN, RCOR1, RCSD1, RDM1, REL, REV3L, RFFL, RFX2, RGS12, RGS3, RGS9, RHOH, RIC1, RIGI, RIMKLB, RIN3, RIOK2, RIPOR2, RLF, RLIM, RMC1, RMDN3, RMI2, RNF122, RNF125, RNF126, RNF130, RNF138, RNF144A, RNF157, RNF168, RNF19B, RORA, RORB, RPA1, RPAP3, RPL24, RPL37, RPL39L, RPN1, RPS11, RPS6KA5, RPS6KC1, RRAS2, RRM1, RSF1, RSL24D1, RSPH14, RSPH9, RUMY1, RUMY2, RUNX1, RUNX3, S100A10, S1PR2, SACK1A, SACK1D, SACM1L, SACS, SAMD3, SAMD4A, SAMSN1, SAR1A, SARAF, SASH1, SASH3, SATB1, SCAMP4, SCARB1, SCLY, SCML1, SDR39U1, SEH1L, SELL, SELPLG, SEM1, SEMA3A, SENP3, SEPTIN6, SEPTIN9, SERF2, SERPINB6, SERTAD2, SESN1, SETBP1, SEZ6, SFMBT1, SFT2D3, SFXN1, SGK1, SGSM3, SH2B3, SH2D1A, SH3GLB1, SHQ1, SIPA1L1, SKA2, SLC12A7, SLC15A4, SLC22A13, SLC25A47, SLC2A1, SLC33A1, SLC35B3, SLC35D4, SLC37A1, SLC38A1, SLC39A10, SLC4A8, SLC5A9, SLC71A1, SLC75A1, SLC9A8, SLCO3A1, SLITRK5, SLX4, SMAD3, SMARCA2, SMARCAL1, SMDT1, SMG6, SMIM14, SMIM20, SMIM40, SMURF2, SMYD2, SMYD3, SND1, SNN, SNPH, SNRPA1, SNX3, SOCS1, SORCS2, SORL1, SOS1, SOST, SOX6, SP100, SP110, SP140L, SPART, SPATA13, SPATA21, SPATA31H1, SPC25, SPEN, SPG11, SPIDR, SPINK2, SPN, SPOCD1, SPON2, SPP2, SPPL2C, SPPL3, SPRY2, SPTBN1, SPTSSB, SRCIN1, SREBF1, SRGN, SSBP2, SSBP3, SSH2, SSR4, SSTR1, ST14, ST3GAL1, ST3GAL2, ST3GAL5, ST6GAL1, ST8SIA4, ST8SIA6, STAG1, STAT1, STAT2, STAT4, STAT5A, STAT6, STIM2, STK17A, STK17B, STK24, STK26, STK38, STK39, STOM, STPG4, STRN, STX16, SUCO, SUGP2, SUN1, SUSD2, SVIL, SYDE2, SYNE1, SYPL1, SYTL2, SZRD1, TAPBP, TAPBPL, TARP, TAS2R50, TASOR2, TATDN2, TBC1D1, TBC1D10B, TBC1D31, TBC1D3G, TBKBP1, TBPL1, TBX21, TBXAS1, TC2N, TCEA3, TCEANC, TCF12, TCF7, TCF7L2, TCIRG1, TENT4B, TESPA1, TET2, TEX13D, TEX47, TFDP1, TGFBR1, TGFBR3, THBS1, TIAM1, TIFA, TIGIT, TIMD4, TIPARP, TIPRL, TLE3, TLE4, TLR2, TLR4, TLR5, TMCC2, TMEFF2, TMEM106B, TMEM131L, TMEM135, TMEM163, TMEM165, TMEM168, TMEM179B, TMEM182, TMEM184C, TMEM230, TMEM243, TMEM38A, TMEM64, TMPRSS13, TMSB4X, TNFAIP8, TNFRSF10A, TNFRSF10B, TNFRSF10C, TNFRSF10D, TNFRSF1B, TNFSF14, TNIK, TNRC6B, TOM1, TOX2, TPST2, TRABD2A, TRAF1, TRAF2, TRAF5, TRAK1, TRAK2, TRANK1, TRAP1, TRAPPC10, TRAT1, TRDMT1, TREM1, TRERF1, TRIB1, TRIB2, TRIM11, TRIM14, TRIM24, TRIM33, TRIM34, TRIM44, TRIM5, TRIM62, TRIM69, TRIP12, TRNT1, TRPM2, TSC22D1, TSC22D2, TSHZ1, TSPAN16, TSPAN17, TTC28, TTC29, TTC39C, TTC8, TUBA1A, TULP1, TVP23B, TXLNB, U2AF2, UBA7, UBASH3B, UBE2D3, UBE2Q2, UBE2V2, UBE3B, UBR2, UBR4, UBR7, UBXN2B, UGP2, UHRF1, UMODL1, UPF2, UPK3A, UQCRC2, URB2, URGCP-MRPS24, USE1, USP1, USP25, USP3, UST, VDAC2, VIPR2, VNN2, VWA8, VXN, WDR81, WEE1, WNT10A, WNT4, WWOX, XCL2, XCR1, XIRP1, XPNPEP1, XRN1, XYLT1, YES1, YPEL1, YWHAQ, ZBP1, ZBTB14, ZBTB16, ZBTB18, ZBTB20, ZBTB38, ZBTB44, ZC3HAV1, ZCCHC24, ZCCHC7, ZFHX3, ZFP36L1, ZFP36L2, ZFP64, ZHX1, ZKSCAN4, ZMAT4, ZMYM1, ZMYND11, ZMYND15, ZNF250, ZNF276, ZNF343, ZNF365, ZNF382, ZNF485, ZNF527, ZNF547, ZNF608, ZNF639, ZNF644, ZNF683, ZNF704, ZNF706, ZNF718, ZNF750, ZNF80, ZNF83, ZNF831, ZNF850, ZNF852, ZPBP, ZSCAN2, ZSCAN31, ZSWIM1

Column: 41375_2025_2815_MOESM3_ESM.xlsx-ChIPseq_NK_F_late-Unnamed_14
Genes (1021): AAK1, ABCB1, ABHD12B, ACBD5, ACKR3, ACOT7, ACOXL, ACSL5, ACSM1, ACTR6, ADAMDEC1, ADAMTS6, ADCY9, ADGRF3, ADO, ADORA2B, ADSL, AFDN, AGK, AGO3, AGPAT3, AHCYL2, AHR, AIM2, AIMP1, AKAP14, ALG12, ALKBH3, ALPK1, ALPP, ALS2, AMIGO2, AMN1, AMZ2, ANAPC10, ANKRD17, ANXA6, AP1S3, APBB1IP, APOA1, ARAP1, ARAP2, ARHGAP12, ARHGAP25, ARHGAP31, ARHGEF3, ARHGEF7, ARID1B, ARID5A, ARK2C, ARK2N, ARPC2, ARRDC3, ASB2, ASB8, ASCC1, ASH2L, ATAD2, ATAD2B, ATF7IP, ATM, ATP2C1, ATP6V0D1, ATP6V1G3, AUTS2, AVL9, AZIN2, B3GALNT2, B4GALNT4, BACH2, BATF3, BCAR1, BCAT1, BCL2, BCL2A1, BCL2L14, BCL3, BIRC3, BMPR1B, BORCS5, BRD3, BRF2, BRMS1L, BRPF3, BTD, BTN3A3, C11orf91, C1QTNF6, C1orf105, C1orf162, C1orf174, C1orf21, C3orf18, C5orf34, C6orf62, CABLES1, CAMK2G, CAMSAP1, CAPG, CAPN5, CASP8, CASP8AP2, CASZ1, CBFB, CBLB, CBX7, CCDC12, CCDC25, CCDC28B, CCDC97, CCM2, CCN2, CCNL1, CCR1, CCR6, CCR7, CCR9, CD164, CD200R1L, CD226, CD247, CD2AP, CD300A, CD37, CD47, CD69, CD82, CDC42SE2, CDC7, CDCA4, CDIPT, CDK5R1, CELF2, CEP192, CEP57L1, CEP63, CEP70, CHRNA6, CHRNB3, CIB1, CIITA, CIRSR, CISH, CIT, CLCN3, CLIC6, CLINT1, CLIP4, CLN5, CLOCK, CLTC, CMC1, CMIP, CMTM2, CMTM3, CMTM6, CNIH1, CNR2, COA5, COLQ, COP1, COPE, COQ2, COTL1, COX11, COX4I2, COX6A2, COX7A2L, CPNE5, CPNE8, CRB2, CREB3, CREBBP, CREM, CRIM1, CRLF3, CRNN, CRTAM, CRYBG1, CSF1, CSF1R, CSF2, CTAGE1, CTDSP1, CTDSPL2, CTNNA3, CTNND1, CTR9, CTSC, CUBN, CXCR5, CXXC5, CYB5B, CYP4F22, CYSLTR2, DBN1, DBNDD1, DBX1, DDA1, DDHD1, DDR1, DDX18, DENND11, DENND2D, DENND3, DENND4A, DENND4B, DENND5A, DGKD, DGKZ, DGUOK, DHRS9, DHX15, DIAPH3, DIP2A, DMAC1, DMRT1, DMRTA2, DMXL1, DNAH10, DNAJB6, DNAJC12, DNAJC27, DNAJC5B, DOCK5, DPF1, DPH5, DPP4, DPYSL2, DRAM1, DRC3, DRD3, DTHD1, DTNA, DUSP10, DUSP22, DUSP4, DYNC1I2, DYRK1A, DYSF, EAF2, ECD, EEA1, EEF1A1, EFCAB14, EGR3, EHD1, EHF, EIF1B, EMCN, EPB41, EPB41L5, EPHA4, ERAP1, ERCC5, ERCC6, ERGIC1, ESD, ESYT2, ETFA, ETS1, EVL, EXT1, EZH2, F8, FAM107B, FAM133B, FAM167A, FAM81A, FAM9C, FANCF, FASLG, FBXL14, FBXL5, FCER2, FGD2, FGFBP2, FILIP1L, FKBP2, FKBP5, FLOT1, FMO5, FNBP1, FOS, FOXC1, FOXP1, FRMD4A, FRMD4B, FSD1L, FUS, FXR2, FYB1, FZD9, GAGE10, GALC, GALT, GBP2, GFRA4, GGNBP2, GGT5, GINM1, GJA10, GLB1, GLCCI1, GLTP, GNA13, GNAQ, GNG4, GPC5, GPR171, GPR174, GPR34, GPR82, GRAMD1B, GRHL2, GRHPR, GRIP1, GRK6, GRM4, GSE1, GSR, GSTP1, GTF3C4, GYPC, GZMB, GZMK, GZMM, H2AZ2, H2BC18, H3C10, HAUS8, HECTD1, HEG1, HGSNAT, HHEX, HIF1A, HILPDA, HIP1, HIVEP1, HIVEP2, HIVEP3, HLA-DMB, HMGA1, HMGB1, HNRNPK, HOXB1, HPCAL1, HPS3, HPSE, HSD17B11, HSH2D, HSPA9, HTATIP2, HUS1B, ICAM2, IDH3G, IER2, IFIT2, IFIT3, IFNAR2, IFNGR1, IFNGR2, IFNL3, IGFBP7, IGSF6, IKBKB, IKZF1, IL12RB2, IL16, IL17A, IL1A, IL2, IL20RA, IL21R, IL22, IL23R, IL26, IL27RA, IL2RA, IL2RB, IL3, IL31RA, IL33R, IL36R, IL4, ILK, IMMP2L, IMPA2, INAVA, INO80, INPP5B, INPP5D, INPP5F, INPPL1, IPCEF1, IPMK, IQGAP2, IRAG2, IRF2BP2, IRF4, IRS1, ISG20, ISM1, ITGA4, ITGAE, ITGAX, ITGB6, ITGB7, ITIH6, ITPKA, ITPR2, IVNS1ABP, JAGN1, JAK1, JAML, JARID2, JCAD, JMJD7, JUN, KALRN, KBTBD8, KCMF1, KCNH8, KDM4C, KDR, KDSR, KIAA0513, KIAA0586, KIF13B, KIF21A, KIF2A, KLF2, KLF9, KLRD1, KLRG1, KLRK1, KMT2C, KPNA5, KRABD4, KRI1, LAMB4, LAMTOR3, LAT2, LCK, LCP2, LDB2, LDLRAD4, LEFTY1, LIF, LIN54, LIPM, LMO2, LMO7, LPP, LRBA, LRCH3, LRIG1, LRRC1, LRRN3, LSM14A, LSM14B, LTA, LUZP2, LYST, LZTS1, MADD, MAGOHB, MALSU1, MAN1A1, MAN1B1, MAN1C1, MAP1B, MAP1LC3B2, MAP3K20, MAP3K8, MAPKAPK3, MARK2, MBNL1, MBNL3, MBOAT1, MBP, MCUB, ME2, MEF2A, MEX3C, MGAT5, MGRN1, MIA3, MICAL1, MICAL2, MICALL1, MIDEAS, MIDN, MIEN1, MIER1, MIGA1, MKI67, MKRN1, MLLT10, MOG, MPC1, MPP7, MROH1, MRPL1, MRPL14, MRPS11, MRPS23, MRPS24, MSMO1, MT2A, MTDH, MTHFS, MTM1, MTMR2, MTSS1, MYADM, MYB, MYD88, MYO1E, MYOT, N4BP1, N4BP2, N4BP2L2, N4BP3, NABP1, NAIF1, NAP1L1, NAPA, NBAS, NCAM2, NCKAP1, NCOA2, NCOA7, NCR2, NDUFV2, NEBL, NEK10, NEK6, NFATC2, NFIX, NFKBIA, NIBAN3, NID2, NIPAL1, NKX3-1, NMBR, NPM2, NR2C1, NR2F2, NR3C1, NR4A2, NR4A3, NR5A2, NSFL1C, NSMAF, NSMCE2, NSUN3, NT5C2, NT5M, NUB1, NUDT9, NXPE3, OAZ1, OAZ2, OCSTAMP, OLFML2B, OPHN1, OPTN, OR5B21, ORC4, OSBP, OSR1, OTOGL, OTUB1, OXSR1, P2RY8, PABPC1, PACS1, PAG1, PBX3, PCNA, PCNT, PCSK7, PDCD1, PDE4B, PDE4D, PDE7B, PDE8A, PDGFB, PDHA1, PDIA3, PDIK1L, PDK3, PDLIM7, PDXK, PDZK1, PECAM1, PELI2, PELO, PFN1, PGBD4, PGM2, PHF6, PHLDA1, PHYKPL, PIGV, PIK3C2A, PIK3CD, PIK3R1, PIK3R6, PIKFYVE, PIM1, PIP4K2A, PIP5K1C, PLCG2, PLCL2, PLCXD2, PLD3, PLEC, PLEKHA7, PLEKHA8, PLIN2, PLXDC2, PLXNA4, PLXNC1, PMAIP1, PNRC1, POLQ, POLR1C, POLR2B, POLR3B, PPCDC, PPP1R12B, PPP1R16B, PPP1R2C, PPP1R3B, PPP2R5A, PPP2R5C, PPP4R3A, PRCC, PRCP, PRDM1, PRDM15, PREP, PREX1, PRKAB1, PRKAR2A, PRKCH, PRKX, PRMT2IP, PRPSAP2, PRR12, PRR5L, PRSS16, PRSS2, PRUNE2, PSD4, PSMB1, PSMB2, PSMG4, PSTPIP1, PTEN, PTGER1, PTGER4, PTGR3, PTK2, PTMA, PTPN1, PTPN12, PTPN6, PTPRC, PUM2, PURB, PVRIG, PXMP4, PXYLP1, QTMAN, RAB37, RAB3GAP1, RAD51B, RAG1, RANBP6, RAP1B, RAP1GAP2, RASA2, RASGRP1, RASSF5, RBBP8, RBCK1, RBL1, RBM25, RBM26, RBM34, RBM7, RBPJ, RCSD1, RDM1, REL, RERE, REV3L, RFFL, RFX2, RFX3, RGS3, RGS9, RHOH, RIC1, RIGI, RIN3, RIOK2, RLF, RLIM, RMC1, RMDN2, RMDN3, RMI2, RNF125, RNF138, RNF144A, RNF157, RNF168, RNF19B, RNF213, RNLS, RORA, RPA1, RPAIN, RPL24, RPL37, RPL39L, RPN1, RPRD1B, RPS11, RPS6KA5, RPS6KC1, RRAS2, RREB1, RRM1, RSF1, RSL24D1, RSU1, RUMY1, RUMY2, RUNX1, RUNX3, RYBP, SACK1A, SACK1D, SACM1L, SACS, SAMD3, SAMD4A, SAMHD1, SAMSN1, SAR1A, SARAF, SARNP, SASH1, SASH3, SATB1, SCAF8, SCGB1A1, SDR39U1, SEH1L, SELL, SEM1, SEMA3A, SENP3, SEPTIN6, SERF2, SERTAD2, SESN1, SETBP1, SEZ6, SFI1, SGK1, SGSM3, SH2B3, SH2D1A, SH3GLB1, SIAH2, SIPA1L1, SKA2, SLC15A4, SLC25A47, SLC29A4, SLC35B3, SLC35D4, SLC35G3, SLC37A1, SLC38A1, SLC39A10, SLC4A8, SLC5A9, SLC71A1, SLC75A1, SLCO3A1, SMAD3, SMARCA2, SMDT1, SMG6, SMLR1, SMURF2, SMYD2, SMYD3, SND1, SNN, SNPH, SNRPA1, SNX3, SNX9, SOCS1, SORCS1, SORCS2, SORL1, SOS1, SOST, SP100, SP110, SP140, SP140L, SPACA9, SPART, SPATA13, SPATA21, SPATA31H1, SPATA32, SPC25, SPG11, SPINK2, SPOCD1, SPP2, SPPL3, SPRY1, SPRY2, SPTBN1, SPTSSB, SREBF1, SRGN, SS18, SSBP2, SSH2, ST3GAL2, ST6GAL1, ST8SIA4, ST8SIA6, STAMBPL1, STAT1, STAT4, STAT5A, STAT6, STIM2, STK17B, STK24, STK26, STOM, STPG4, STRIP1, STRN, STX16, STYK1, SUCO, SUGP2, SUPT4H1, SUSD1, SUSD2, SYDE2, SYPL1, SYTL2, SZRD1, TAGAP, TAPBP, TAPBPL, TAS2R50, TASOR2, TBC1D1, TBPL1, TBX21, TBXAS1, TCEANC, TCF7, TENT4B, TESPA1, TEX13D, TEX48, TGFBR1, TGFBR3, TGIF1, THBS1, TIAM1, TIFA, TIMD4, TIPARP, TLE3, TLE4, TMCC2, TMEFF2, TMEM131L, TMEM165, TMEM179B, TMEM184C, TMEM200A, TMEM230, TMEM243, TMEM74, TMSB4X, TNFAIP8, TNFRSF10A, TNFRSF10C, TNFRSF1B, TNFSF14, TNFSF15, TNFSF8, TNIK, TNRC6B, TOM1, TOX2, TRABD2A, TRAF1, TRAF5, TRAFD1, TRAK2, TRANK1, TRAP1, TRAT1, TRDMT1, TRIB1, TRIB2, TRIM11, TRIM14, TRIM22, TRIM33, TRIM34, TRIM44, TRIP12, TSHZ1, TSPAN16, TTC28, TTC29, TTC39C, TTC8, TVP23B, TVP23C, TXLNB, U2AF2, UBA7, UBASH3B, UBE2G1, UBE2Q2, UBR2, UBR4, UBR7, UGP2, UHRF1, UPF2, UPK3A, UQCRC2, USE1, USP1, USP25, UTRN, VDAC2, VDR, VIPR2, VNN2, VWA8, VXN, WDR81, WEE1, WNT10A, WNT4, WWOX, XCL2, XCR1, XPO6, XRN1, XYLT1, YES1, YIPF5, YPEL1, YWHAQ, ZAP70, ZBP1, ZBTB14, ZBTB18, ZBTB20, ZBTB44, ZCCHC24, ZCCHC7, ZFHX3, ZFP36L1, ZFP36L2, ZFP64, ZHX1, ZKSCAN4, ZMAT3, ZMAT4, ZMIZ2, ZMYND11, ZMYND15, ZNF250, ZNF276, ZNF343, ZNF485, ZNF527, ZNF547, ZNF594, ZNF608, ZNF609, ZNF629, ZNF639, ZNF683, ZNF80, ZNF83, ZNF831, ZNF850, ZNF852, ZPBP, ZSCAN2, ZSCAN31, ZSWIM1
